Paper: PMC11043949
Source: Rummagene, which extracts columns of genes from supplementary tables. Genes are given as human symbols even where the study used another organism, and not in the table's order.

Column: mmc1.xlsx-S11_PBS1-Unnamed_5
Genes (132): ERBB4, PLCXD3, ACSL1, CATSPERD, GRID1, TDP2, BTBD9, RNF182, ZNF24, AKAP6, NFASC, KCNMA1, SCNN1D, DTNB, SEMA3F, HYAL2, CACNA2D2, TTLL13, FEN1, CENPU, ACO2, TSC22D2, RNF150, CEP112, EDAR, SACK1E, GAN, BSN, EEF2K, DOCK10, EFNA5, NXNL2, ADRA1A, ARPP19, LIMK2, SEMA4B, MUC4, PIK3C2A, FADS2, CYB561D2, CD151, CRTC3, PDE4D, SIRPB2, USP18, CELF5, CELF2, DSE, GOT2, CASR, MARVELD1, FADS1, ZNF573, BPTF, ASB2, SLC25A26, LTBP2, CDH15, TMCC1, DNAJC5, ZC3H12D, KCNK9, MYRF, SPNS3, PI4K2B, SULT1C4, JAZF1, HHAT, PTPRK, CYBRD1, ZNF133, OCA2, PPIL4, ARL15, PLPPR1, PRKCH, RIT2, HLA-DPB1, EPHA4, SPIRE2, HS3ST4, DAPK2, ANTXR1, TOB2, PDE1C, TENM4, TMOD1, ACAP3, CR1, ROBO2, ADGRB3, CACNA1G, TSPAN18, GRM4, MICAL2, NOTCH4, KCNQ5, CYRIA, DHX16, UMODL1, TMEM258, DYNC2I1, FYB1, BAK1, AKAP13, DOCK9, MYOZ2, NOX3, SCUBE1, NKAIN3, CIB1, ZNF850, GNAI2, CRACD, TLN2, UBE2J2, NPRL2, IL6, SLCO1A2, TNFRSF13B, INTS11, REL, RBM19, DDX6, CCDC33, SPMIP11, TEDC1, NFIB, SLC25A33, HYAL3, HLA-DPA1, EYA1

Column: mmc1.xlsx-S12_PBS2-Unnamed_5
Genes (118): LAMA2, PTPRN2, ROBO1, PATJ, WFS1, RNF31, TMEM258, GRIA4, C12orf75, DDX6, ITIH5, RBFOX1, EDIL3, CNTN3, RPS6KA2, CNTN5, SEMA6D, CLSTN2, CBX7, SLCO1A2, CSMD1, RNF157, UCKL1, TIGD4, DYNC2I1, CHD2, CREB3L2, NFIB, COL27A1, IDO2, TCERG1L, MAPRE3, MYH13, CR1, POLD3, AKAP13, FADS1, KHK, CAMTA1, NUB1, PSPC1, PTPRD, TMEM121, FADS2, CTNNA2, CHST11, JPH3, CAMK1D, MLLT3, CDCA7L, RASGEF1C, TFCP2L1, ALKAL1, SEMA5B, SH3PXD2A, ASTN2, DAGLA, TMEM132D, PCNX2, PDZRN3, ZNF423, ABCC4, TEC, SHOC1, TP63, GPR176, PRKN, DOCK4, BCL2L11, CXCR5, AVL9, GABRG2, DSCAM, PNPLA1, CCNE2, PTPRG, CELF1, ITGA9, KLHL1, ZBTB38, FAM20A, NSMCE2, ZDHHC2, CTNND2, ZYG11B, FEN1, ITGBL1, ALMS1, ACOXL, CHI3L2, MYRF, FBXO36, DAPK1, GJB2, HAPLN1, FXR1, CGREF1, DPF3, SLC52A3, NFATC1, FGF14, TXK, NRXN1, MALRD1, RGS6, DPYSL5, TNFRSF13B, FLT3, UNC5D, IL12RB1, APLP2, CERK, PSD3, KSR2, NETO1, LAMA1, ABCC11, ZFHX3
